Paper: PMC7118893
Gene lists read by software from the paper's tables and supplementary files (Rummagene). Names were converted to human gene symbols, whatever the organism studied; row order is not kept.

Column: main.nxml--Gene
Caption: LPS (Fig. 5). We call this cluster of genes the “common inflammatory response cluster” (**Table 4**)  Mouse Common Inflammatory Response Cluster of Nine GenesSaa3NGPS100A8S100A9IRF7ID2LCN2FPRL1EST
Genes (6): LCN2 ID2 IRF7 FPR2 S100A8 S100A9
